Gene lists read by software from the paper's tables and supplementary files (Rummagene). Names were converted to human gene symbols, whatever the organism studied; row order is not kept.

Genes (18): ARHGAP22 CD81 CHUK FOXA2 PI4KA PLB1 PNO1 PPP2R1A PTH1R RAB5A RABEPK RGR ROCK2 RPS6KL1 TM6SF2 TRAPPC5 TRIM42 UBE2M
Column: ppat.1004163.s014.xls-Core_assembly_defective_virus-Entrez_Gene_Symbol
Caption: stages of HCV replication cycle (Figure 1 and Tables S2, S3, S4, S5, S6, **S7**)  HCV single cycle infection assay. (XLS)  Click here for additional data file

Genes (191): ABCB6 ABCE1 ACBD3 AP3B1 APC2 APOBEC2 APOBEC3B APOE ARHGAP22 ARHGEF7 ARRDC2 ART5 BAIAP2 BCL7A BCL9L C1QA C1QB CCDC8 CCL26 CCL3L1 CCN2 CD3E CD81 CDCA3 CDH1 CDKL5 CEBPD CHKA CHUK CLSTN1 CNOT1 CNOT2 CNOT3 CNOT6L CPD CRLF2 CRLF3 CSF3R CSNK1A1L CTNNAL1 CTNNB1 CTSF CX3CL1 CXCL12 CYBA DDOST DDX3X DDX6 DEFB126 DGAT1 DNMT1 DOCK3 E2F1 ECT2 EIF3E ERBB2 FBLN5 FKBPL FLT4 FOXA2 FOXP3 GCAT GLG1 GNAZ GNG8 GPR153 GSPT1 GTF3A HAS1 HEXA HIPK3 HNRNPK HPX HSP90AA1 IDE IFITM2 IFITM3 IGFBP6 IGSF11 IKBKE IKBKG IL10RB IL17RB IMP4 IMPDH1 IREB2 IRF3 ITGA7 ITGB1BP2 KMT5B MAP3K6 MAP4 MAPK1 MARK3 MAVS MMP11 MMP9 MVD MYD88 MYO3A NDRG1 NDUFB4 NEK4 NFKB1 NFKB2 NOL6 OSBP OTUB1 PARP11 PDAP1 PI4KA PIAS1 PLB1 PLEK2 PLIN2 PNO1 PPP2R1A PRKRIP1 PROX1 PTH1R PTK2B PTPRH RAB10 RAB11A RAB34 RAB5A RAC1 RACK1 RAF1 RBFOX2 RBP4 RELA RELB RGPD5 RGR RIPK2 RIT1 RNF207 RNF31 ROBO1 ROCK2 RPS6KL1 RSAD2 RYK SH3TC1 SMAD5 SMAD6 SMARCD3 SMURF1 SMURF2 SNRPD1 SPCS1 SPCS2 SPCS3 SREBF1 SRI SRRM2 STAT1 STAT3 SYNRG TECR TFAP2A TGFBR1 TLK2 TM6SF2 TNFRSF10C TNFRSF10D TNFRSF18 TRAPPC5 TRIM42 TRIM46 TRIM62 TRRAP TSSK3 TWIST1 UBA7 UBE2E3 UBE2J1 UBE2M UBE2S USP11 USP16 USP51 UTP14A VAMP1 VTN WIF1 WNT10B XBP1 XPNPEP1 ZNF337
Column: ppat.1004163.s012.xls-HCV_Replicon_Alphabetically-Gene_Symbol; ppat.1004163.s012.xls-HCV_Replicon-Gene_Symbol; ppat.1004163.s010.xls-HCV_RNA_IC_EC_Alphabetically-Gene_Symbol; ppat.1004163.s010.xls-Intracellular_HCV_RNA-Gene_Symbol; ppat.1004163.s010.xls-Extracellular_HCV_RNA-Gene_Symbol; and 4 more
Caption: to various stages of HCV replication cycle (Figure 1 and Tables S2, S3, S4, **S5**)  HCV subgenomic replicon assay. (XLS)  Click here for additional data file

Genes (190): ABCB6 ABCE1 ACBD3 AP3B1 APC2 APOBEC2 APOBEC3B APOE ARHGAP22 ARHGEF7 ARRDC2 ART5 BAIAP2 BCL7A BCL9L C1QA C1QB CCDC8 CCL26 CCL3L1 CCN2 CD3E CD81 CDCA3 CDH1 CDKL5 CEBPD CHKA CHUK CLSTN1 CNOT1 CNOT2 CNOT3 CNOT6L CPD CRLF2 CRLF3 CSF3R CSNK1A1L CTNNAL1 CTNNB1 CTSF CX3CL1 CXCL12 CYBA DDOST DDX3X DDX6 DEFB126 DGAT1 DNMT1 DOCK3 E2F1 ECT2 EIF3E ERBB2 FBLN5 FKBPL FLT4 FOXA2 FOXP3 GCAT GLG1 GNAZ GNG8 GPR153 GSPT1 GTF3A HAS1 HEXA HIPK3 HNRNPK HPX HSP90AA1 IDE IFITM2 IFITM3 IGFBP6 IGSF11 IKBKE IKBKG IL10RB IL17RB IMP4 IMPDH1 IREB2 IRF3 ITGA7 ITGB1BP2 KMT5B MAP3K6 MAP4 MAPK1 MARK3 MAVS MMP11 MMP9 MVD MYD88 MYO3A NDRG1 NDUFB4 NEK4 NFKB1 NFKB2 NOL6 OSBP OTUB1 PARP11 PDAP1 PI4KA PIAS1 PLB1 PLEK2 PLIN2 PNO1 PPP2R1A PRKRIP1 PROX1 PTH1R PTK2B PTPRH RAB10 RAB11A RAB34 RAB5A RAC1 RACK1 RAF1 RBFOX2 RBP4 RELA RELB RGPD5 RGR RIPK2 RIT1 RNF207 RNF31 ROBO1 ROCK2 RPS6KL1 RSAD2 RYK SH3TC1 SMAD5 SMAD6 SMARCD3 SMURF1 SMURF2 SNRPD1 SPCS1 SPCS2 SPCS3 SREBF1 SRI SRRM2 STAT1 STAT3 SYNRG TECR TFAP2A TGFBR1 TLK2 TM6SF2 TNFRSF10C TNFRSF10D TNFRSF18 TRAPPC5 TRIM42 TRIM46 TRIM62 TRRAP TWIST1 UBA7 UBE2E3 UBE2J1 UBE2M UBE2S USP11 USP16 USP51 UTP14A VAMP1 VTN WIF1 WNT10B XBP1 XPNPEP1 ZNF337
Column: ppat.1004163.s015.xls-Complete_205__Alphabetically-Entrez_Gene_Symbol; ppat.1004163.s015.xls-Complete_205__Sorted_by_Stages-Entrez_Gene_Symbol; ppat.1004163.s008.xls-Complete_-_205_genes-Entrez_Gene_Symbol
Caption: of HCV replication cycle (Figure 1 and Tables S2, S3, S4, S5, S6, S7, **S8**)  Summary_all life cycle stages. (XLS)  Click here for additional data file

Genes (18): ARHGEF7 ARRDC2 CD81 CDH1 CHKA CNOT1 CNOT2 CNOT3 CYBA DDX3X HNRNPK MAP4 PI4KA RAB34 RAC1 RBP4 ROCK2 SMAD6
Column: ppat.1004163.s015.xls-Entry_18_hits-Entrez_Gene_Symbol
Caption: of HCV replication cycle (Figure 1 and Tables S2, S3, S4, S5, S6, S7, **S8**)  Summary_all life cycle stages. (XLS)  Click here for additional data file

Genes (18): FBLN5 FKBPL FLT4 IFITM2 IFITM3 IGFBP6 IL10RB MAPK1 MARK3 NOL6 OTUB1 PIAS1 PLEK2 RGPD5 RIPK2 SMAD6 STAT1 USP11
Column: ppat.1004163.s015.xls-IRES-mediated_Transl_19_hits-Entrez_Gene_Symbol
Caption: of HCV replication cycle (Figure 1 and Tables S2, S3, S4, S5, S6, S7, **S8**)  Summary_all life cycle stages. (XLS)  Click here for additional data file

Genes (50): APOBEC2 CD3E CEBPD CHKA CNOT1 CRLF2 CTSF CXCL12 DDX3X DDX6 DGAT1 DNMT1 ECT2 EIF3E ERBB2 GCAT GNAZ GPR153 GSPT1 GTF3A HAS1 HEXA IKBKG IMP4 IMPDH1 ITGA7 MAP3K6 MVD MYD88 NEK4 NFKB1 NFKB2 OSBP PI4KA PRKRIP1 PTK2B PTPRH RAB5A RACK1 RBP4 RELA RELB SNRPD1 TECR TFAP2A TGFBR1 TWIST1 UBE2J1 UTP14A WIF1
Column: ppat.1004163.s015.xls-RNA_Replication_54_hits-Entrez_Gene_Symbol
Caption: of HCV replication cycle (Figure 1 and Tables S2, S3, S4, S5, S6, S7, **S8**)  Summary_all life cycle stages. (XLS)  Click here for additional data file

Genes (62): ABCB6 AP3B1 APOE ARHGAP22 C1QA C1QB CCDC8 CCL26 CCL3L1 CDCA3 CHUK CLSTN1 CSNK1A1L CTNNB1 CX3CL1 DEFB126 DOCK3 GLG1 GNG8 HIPK3 HNRNPK IDE IKBKE IL17RB IRF3 KMT5B MYO3A NDRG1 PARP11 PLB1 PROX1 PTH1R RAB10 RAB11A RAF1 RBFOX2 RNF207 RSAD2 RYK SH3TC1 SMAD5 SMARCD3 SMURF1 SMURF2 SPCS1 SPCS2 SPCS3 SREBF1 SRI SRRM2 STAT3 SYNRG TNFRSF18 TRIM62 TRRAP UBA7 UBE2S USP51 VAMP1 XBP1 XPNPEP1 ZNF337
Column: ppat.1004163.s015.xls-Assembly_or_Secretion_66_hits-Entrez_Gene_Symbol
Caption: of HCV replication cycle (Figure 1 and Tables S2, S3, S4, S5, S6, S7, **S8**)  Summary_all life cycle stages. (XLS)  Click here for additional data file

Genes (9): FOXA2 PNO1 PPP2R1A RGR RPS6KL1 TM6SF2 TRAPPC5 TRIM42 UBE2M
Column: ppat.1004163.s015.xls-Undefined_Early_Stage_9_hits-Entrez_Gene_Symbol
Caption: of HCV replication cycle (Figure 1 and Tables S2, S3, S4, S5, S6, S7, **S8**)  Summary_all life cycle stages. (XLS)  Click here for additional data file

Genes (7): CHKA CNOT1 DDX3X HNRNPK PI4KA RBP4 SMAD6
Column: ppat.1004163.s015.xls-Multiple_Stages_7_hits-Entrez_Gene_Symbol
Caption: of HCV replication cycle (Figure 1 and Tables S2, S3, S4, S5, S6, S7, **S8**)  Summary_all life cycle stages. (XLS)  Click here for additional data file

Genes (180): ABCB6 ABCE1 ACBD3 AP3B1 APC2 APOBEC2 APOBEC3B APOE ARHGAP22 ARHGEF7 ARRDC2 ART5 BAIAP2 BCL7A BCL9L C1QA C1QB CCDC8 CCL26 CCL3L1 CCN2 CD3E CD81 CDCA3 CDH1 CDKL5 CHKA CHUK CLSTN1 CNOT1 CNOT2 CNOT3 CNOT6L CPD CRLF2 CRLF3 CSF3R CSNK1A1L CTNNAL1 CTSF CX3CL1 CXCL12 CYBA DDOST DDX3X DEFB126 DGAT1 DNMT1 DOCK3 E2F1 ECT2 EIF3E ERBB2 FBLN5 FKBPL FLT4 FOXA2 FOXP3 GCAT GLG1 GNAZ GNG8 GPR153 GSPT1 GTF3A HEXA HIPK3 HNRNPK HPX IDE IFITM2 IFITM3 IGFBP6 IGSF11 IKBKE IKBKG IL10RB IL17RB IMP4 IMPDH1 IREB2 IRF3 ITGA7 ITGB1BP2 KMT5B MAP3K6 MAP4 MAPK1 MARK3 MAVS MMP11 MMP9 MVD MYD88 MYO3A NDRG1 NDUFB4 NEK4 NFKB1 NFKB2 NOL6 OSBP OTUB1 PARP11 PDAP1 PI4KA PLB1 PLEK2 PLIN2 PNO1 PPP2R2A PRKRIP1 PROX1 PTH1R PTK2B PTPRH RAB10 RAB11A RAC1 RACK1 RAF1 RBFOX2 RBP4 RELA RELB RGPD5 RGR RIPK2 RIT1 RNF207 RNF31 ROBO1 ROCK2 RPS6KL1 RYK SH3TC1 SMAD5 SMAD6 SMARCD3 SMURF1 SMURF2 SNRPD1 SPCS1 SPCS2 SPCS3 SRI SRRM2 STAT3 SYNRG TECR TFAP2A TGFBR1 TLK2 TM6SF2 TNFRSF10C TNFRSF10D TNFRSF18 TRAPPC5 TRIM42 TRIM46 TRIM62 TRRAP TSSK3 TWIST1 UBA7 UBE2E3 UBE2J1 UBE2M UBE2S USP11 USP16 USP51 UTP14A VAMP1 VTN WIF1 WNT10B XBP1 XPNPEP1 ZNF337
Column: ppat.1004163.s011.xls-Entry_Assay_-_Primary_Screen-Gene_Symbol
Caption: factors to various stages of HCV replication cycle (Figure 1 and Tables S2, S3, **S4**)  Viral entry assays. (XLS)  Click here for additional data file

Genes (22): ARHGEF7 ARRDC2 CD81 CDH1 CHKA CNOT1 CNOT2 CNOT3 CYBA DDX3X HNRNPK MAP4 MCHR2 PI4KA RAB34 RAB5A RAC1 RBP4 ROCK2 SMAD6 TRIM62 XBP1
Column: ppat.1004163.s011.xls-Entry_-_Various_GTs-Gene_Symbol; ppat.1004163.s011.xls-Entry_-_Various_GTs_raw_data-Gene_Symbol
Caption: factors to various stages of HCV replication cycle (Figure 1 and Tables S2, S3, **S4**)  Viral entry assays. (XLS)  Click here for additional data file

Genes (21): APOBEC3B CTNNB1 GLG1 HSP90AA1 IKBKE IKBKG IL10RB MAVS MYD88 NFKB1 NFKB2 PIAS1 RAB34 RAB5A RELA RELB RSAD2 SREBF1 STAT1 TLK2 WNT10B
Column: ppat.1004163.s008.xls-Putative_false_negative-24_gene-Entrez_Gene_Symbol
Caption: the siRNA screen but appeared functionally relevant in subsequent bioinformatic analysis were also studied (**Table S1**)  Host factors investigated in the study. (XLS)  Click here for additional data file

Genes (80): ABCB6 APOBEC2 BCL9L CD3E CEBPD CHKA CNOT1 CRLF2 CRLF3 CTSF CXCL12 DDX3X DDX6 DGAT1 DNMT1 ECT2 EIF3E ERBB2 FBLN5 FKBPL FLT4 GCAT GNAZ GPR153 GSPT1 GTF3A HAS1 HEXA IFITM2 IFITM3 IGFBP6 IKBKG IL10RB IMP4 IMPDH1 ITGA7 MAP3K6 MAPK1 MARK3 MCHR2 MED12 MVD MYD88 NEK4 NFKB1 NFKB2 NOL6 OSBP OTUB1 PDAP1 PI4KA PIAS1 PLEK2 PRKRIP1 PTK2B PTPRH RAB5A RABEPK RACK1 RBP4 RELA RELB RGPD5 RIPK2 SMAD6 SNRPD1 STAT1 TECR TFAP2A TGFBR1 TNFRSF10C TWF1 TWIST1 UBE2J1 UBE2S USP11 USP16 UTP14A WIF1 ZNF337
Column: ppat.1004163.s013.xls-IRES-Luc_Alphabetically-Gene_Symbol; ppat.1004163.s013.xls-HCV_IRES-Luc_Assay-Gene_Symbol
Caption: various stages of HCV replication cycle (Figure 1 and Tables S2, S3, S4, S5, **S6**)  HCV IRES-mediated translation assay. (XLS)  Click here for additional data file

Genes (91): AGXT ANXA2 APOB APOC1 APOE ARF1 ATG12 ATG4B ATG5 ATG7 ATXN2 CD209 CD40 CD81 CDC42 CKB CLDN1 CLEC4M DDX3X DDX6 DGAT1 DNAJC14 EGFR EIF2AK2 FASN FBXL2 FKBP8 FOS G3BP1 GBF1 GBP1 GOLPH3 HNRNPA1 HNRNPL HRAS IFIT1 IFITM1 IFITM3 IFNL1 IFNL3 IGF2BP1 IKBKE IRF1 ISG15 ISG20 LDLR LSM1 MAP1LC3A MAPKAPK3 MVD NPC1L1 OCLN OSBP PABPC1 PATL1 PCBP2 PCSK9 PI4KA PIN1 PKN2 PLA2G4A PLA2G4C PLIN3 PLK1 PPARA PPIA PPIB PPP2R1A PRKD1 PSTPIP2 PTBP1 PTPA RAB11A RAB18 RAB5A RAC1 ROCK2 RSAD2 SCARB1 SDC1 SOCS3 STAT3 SYNCRIP TBC1D20 TP53 USP18 VAMP1 VAPA VAPB XRN1 YBX1
Column: ppat.1004163.s016.xls-HCV_Host_Factors_Reported-Entrez_Gene_Symbol
Caption: into a comprehensive up-to-date dataset of HCV interacting host factors (see Tables S8 and **S9**)  HCV host factors – reported. (XLS)  Click here for additional data file

Paper: PMC4095987
